Paper: PMC4918266
Source: Rummagene, which extracts columns of genes from supplementary tables. Genes are given as human symbols even where the study used another organism, and not in the table's order.

Column: jhc-1-043.nxml--FGF_subfamily
Caption: the carboxy-terminal half of the third membrane-proximal immunoglobulin domain and strongly dictates ligand-receptor binding (**Table 1**)  Specificity of ligands for FGF receptor isoformsFGF1FGF2FGF4FGF5FGF6FGF7FGF10FGF22FGF8FGF17FGF18FGF9FGF16FGF20FGF19FGF21FGF23FGF11FGF12FGF13FGF14
Genes (21): FGF1, FGF10, FGF11, FGF12, FGF13, FGF14, FGF16, FGF17, FGF18, FGF19, FGF2, FGF20, FGF21, FGF22, FGF23, FGF4, FGF5, FGF6, FGF7, FGF8, FGF9
